Source: Rummagene, which extracts columns of genes from supplementary tables. Genes are given as human symbols even where the study used another organism, and not in the table's order.

Genes (8): AIM2, ACTB, IFNB1, IL6, NLRC5, IFIH1, IFNA1, IL1B
Column: 41593_2025_1871_MOESM1_ESM.pdf-3-Gene; 41593_2025_1871_MOESM1_ESM.pdf-3-ENSEMBL_ID

Genes (8): TLR7, TLR9, NLRP3, P2RY12, NOD1, RIGI, TLR3, NLRP2
Column: 41593_2025_1871_MOESM1_ESM.pdf-3-Gene_1

Genes (7): RIGI, TLR9, NLRP3, TLR3, P2RY12, NOD1, TLR7
Column: 41593_2025_1871_MOESM1_ESM.pdf-3-ENSEMBL_ID_1

Genes (10): CX3CL1, P2RY12, NOD1, TLR9, NLRP3, IFIH1, NLRC5, TLR3, AIM2, TLR7
Column: 41593_2025_1871_MOESM4_ESM.xlsx-Fig_3-Normal_distribution_Shapiro-Wilk_test_Yes_1

Genes (75): EZR, CXCL6, TNFSF10, FLRT2, PLXNB1, IL18, IL6, CXCL11, CD8A, MANF, TMPRSS5, MMP10, CXCL5, NRP2, TNFRSF11B, CD6, ARTN, SIRT2, TNR, CDCP1, CD300LF, IL20RA, CCL23, TNFSF11, CD274, CCL11, CD300C, ADA, HAGH, CTSS, CD200R1, CXCL1, CCL13, TNFSF14, CD40, SULT1A1, S100A12, CCL3, LAT, TNFSF12, CSF1, LXN, JAM2, KYNU, CX3CL1, NTRK2, SCARF2, OSM, GZMA, AXIN1, CPM, CLEC1B, KITLG, CPA2, NAAA, PVR, PLXNB3, CD244, ACVRL1, TNFRSF9, CD5, HGF, VWC2, CCL7, CCL20, EFNA4, CTSC, SCARA5, SMOC2, NMNAT1, NTF3, SIGLEC1, TUBGCP5, MSR1, STAMBP
Column: 41593_2025_1871_MOESM4_ESM.xlsx-Fig_7-Fig_7a; 41593_2025_1871_MOESM4_ESM.xlsx-Fig_7-Unnamed_9

Genes (54): CST5, SPOCK1, PLXNB1, STAMBP, CCL20, NMNAT1, SMOC2, TNFRSF21, JAM2, MDGA1, CTSC, MANF, CSF1, FRZB, EPHB6, CDH3, LIFR, HAGH, TNFRSF12A, SULT1A1, ACVRL1, LAYN, TNFSF12, PDGFRA, DDR1, CD300LF, TGFA, CPM, FLRT2, UNC5C, CD200, PRTG, SIRT2, CD40, CD38, IL33, CX3CL1, S100A12, CCL28, NBL1, CLEC1B, KYNU, CCL11, MAPT, CADM3, DNER, ROBO2, FGF19, RGMB, VEGFA, IL10RB, EDA2R, ASAH2, CNTN5
Column: 41593_2025_1871_MOESM4_ESM.xlsx-Fig_7-Unnamed_4; 41593_2025_1871_MOESM4_ESM.xlsx-Fig_7-Unnamed_33

Genes (87): NTRK2, DDR1, RGMB, CCL28, CDCP1, EPHB6, NTF3, CTSS, DNER, LAYN, SCARB2, CDH3, TNFSF14, EZR, ASAH2, SCARF2, CDH6, CD38, CSF1, SPOCK1, NBL1, VEGFA, HGF, LXN, RSPO1, CCL23, PLXNB3, FLRT2, AXIN1, CD40, SMPD1, TUBGCP5, TNFSF11, CRTAM, MSR1, CTSC, OSM, LAT, FGF19, NRP2, LIFR, IL6, CLEC10A, FRZB, GDNF, CNTN5, PDGFRA, PRTG, ROBO2, CXCL6, SMOC2, UNC5C, MANF, VWC2, TNFSF12, TNFRSF11B, RGMA, DRAXIN, GFRA3, NGF, TNFRSF9, ACVRL1, STAMBP, TNR, IL17A, TGFA, SULT1A1, BCAN, KITLG, CXCL5, TNFRSF21, CCL25, LAIR2, IL33, ADA, CD244, NTRK3, NMNAT1, CD274, IL18, CD5, IL12B, WFIKKN1, EDA2R, MDGA1, EFNA4, MMP10
Column: 41593_2025_1871_MOESM4_ESM.xlsx-Fig_7-Unnamed_59

Genes (80): EDA2R, ROBO2, MAPT, ARTN, IL2RB, SULT1A1, NAAA, NGF, JAM2, LAT, IL10RB, WFIKKN1, CD274, NTRK2, SIRT2, KYNU, CCL11, NBL1, IL5, VEGFA, PDGFRA, KITLG, CCL23, DNER, IL7, MANF, TNF, UNC5C, SMPD1, LAIR2, EFNA4, CPA2, LIFR, NMNAT1, CD8A, SMOC2, CPM, IL12B, GFRA3, CCL25, IL6, NTF3, CADM3, IFNG, CSF1, TNR, TNFRSF21, NTRK3, FRZB, RGMB, LIF, MSR1, MATN3, HGF, MDGA1, CCL19, NRTN, CD38, IL2, PRTG, AXIN1, NCAN, CXCL6, ASAH2, RSPO1, BCAN, CLEC1B, ADA, CD200R1, SCARA5, CD244, IL17A, VWC2, TNFSF14, IL17C, IL4, LAYN, CRTAM, TNFSF10, CD5
Column: 41593_2025_1871_MOESM4_ESM.xlsx-Fig_7-Unnamed_70

Genes (7): ICAM1, IL6, IL1R2, CCL5, CX3CL1, CCL2, SELP
Column: 41593_2025_1871_MOESM4_ESM.xlsx-Extended_Data_Fig_5-IL-1β

Genes (12): SCARA5, CX3CL1, CD200, NMNAT1, IL18, KYNU, S100A12, CD200R1, CD40, CSF1, MANF, CLEC1B
Column: 41593_2025_1871_MOESM4_ESM.xlsx-Extended_Data_Fig_9-Unnamed_1

Genes (44): SULT1A1, PVR, NBL1, CD274, TNFSF10, IL33, UNC5C, PRTG, TNFRSF21, CCL20, MAPT, DDR1, KITLG, RGMB, STAMBP, CSF1, SMPD1, NMNAT1, PLXNB3, TMPRSS5, SCARB2, CST5, LIFR, VEGFA, SPOCK1, TNFSF12, CTSC, TGFA, CADM3, NTRK2, NAAA, FLRT2, EDA2R, CCL19, CD200, HAGH, CXCL5, LXN, CDCP1, LAYN, ADA, CX3CL1, DNER, PLXNB1
Column: 41593_2025_1871_MOESM4_ESM.xlsx-Extended_Data_Fig_9-Assay

Genes (547): TPCN1, GK, ARHGAP26, CAB39, PLEKHO1, USP6NL, ATF6, CPM, RAPGEF2, NAMPT, TNPO1, YPEL2, RAB2A, PTPRE, CREB1, GALNT1, LRRC8C, RAF1, TRPS1, USP15, PAPOLA, OTULINL, PLSCR1, R3HCC1L, TLR2, RNF13, XAF1, SLC2A5, FRMD4B, IKZF2, ERC2, XYLT1, EPB41L3, PREX1, RB1CC1, ZDHHC14, SDK1, PIK3R1, NAIP, PARP8, KHDRBS3, CHST11, CELF2, STK3, PAG1, TCF4, NCK2, SAMHD1, KIF16B, FNBP1L, RPS28, FAM110B, SHTN1, CCSER2, SPIDR, RASA2, RPRD2, SOAT1, MITF, FCHO2, VPS8, XPO6, MT-ND1, AXL, SRGAP2, ETNK1, BCL2, PCBP2, CPQ, RESF1, ST8SIA4, ATAD2B, DICER1, FCGR2A, BASP1, MAP4K5, PLD1, NFATC3, ABHD3, AMBRA1, ATF7IP2, APMAP, ALCAM, KIDINS220, TUBA1B, GPCPD1, NLRC5, NHSL1, MT-ND5, GAB2, CSF2RA, CUL3, MAN1A1, HMBOX1, SIPA1L2, GAREM1, HSPA1A, RNF38, SRGAP3, CD4, PTPRJ, METTL15, NUMB, NCKAP1L, WNT2B, RPS24, CAMK2D, CMSS1, P4HA1, SRGAP1, CBFB, SH3BGRL, PSME4, RALGAPA2, CYLD, LRCH1, MSR1, GBF1, ACER3, ATF7IP, MFF, DSE, PFKFB3, ZCCHC7, R3HDM2, CKLF, C3, FNIP2, ZNF207, KYNU, HERC4, TENM4, BCAR3, SPP1, ZFP36L2, LRP1, ITM2B, MYO1D, SLC2A9, HNRNPD, CLU, GPATCH2L, RNF145, GNG7, TLN2, CYTH4, ANKRD44, CACNA1A, CALM2, RGS1, CD74, PCNX1, CYTH1, PSD3, RNF216, KCNQ3, STX16, RHBDD1, SNX13, SNX9, MAP3K8, GLDN, CCND3, OSBPL8, MKNK1, FRMD4A, ZC3HAV1, MSN, CFDP1, MAPK14, EPS15, GALNT10, BMP2K, TRIM33, PRKCE, QTMAN, TRPM2, PEAK1, SSH2, USP9Y, LIMK2, TANC1, FNDC3B, DDX21, CX3CR1, TRIM44, GMDS, ATXN7, PPARD, TGFBR1, STXBP5, PCDH9, BAZ1A, HNRNPM, TSPAN14, ZNF804A, VAV1, HDAC9, SCIN, ATXN1, RANBP9, RIN3, MBD2, LHFPL2, VPS35L, SAMSN1, PGM5, TRA2B, ERICH1, ARL15, STX18, AIG1, CAMSAP2, MGAT1, NSRP1, CAMK1D, WASF2, ARPC1B, RPS6KA2, CPEB3, MT-CO3, USP53, SNCA, PPP6R2, FOCAD, ERP44, NIBAN1, RNF217, MAP2K5, EXOC2, RPS6KA3, MFSD1, PSPC1, CHKA, PDE3B, QSER1, ANO6, ATG10, EXOC6B, KCNMA1, TNS3, TPRG1, LRBA, SOS2, ABL2, EP400, ZNF652, MT-CO2, NUFIP2, PARP14, DLG2, CCDC50, IL15, WSB1, ZEB1, VSIR, RSRP1, DDX6, NFATC2, RNF213, RAB10, CACNB4, FOXP1, TNFRSF1B, RUBCNL, DENND1A, DST, BBX, MGAT5, SUMF1, TASOR2, HLA-DRB1, ZHX2, SCLT1, HDLBP, DENND4C, TGOLN2, PALD1, TRIM22, PELI2, LPAR1, OSBPL1A, LRRC8D, HAMP, SPECC1, DISC1, PSMA1, HCK, EEF1A1, LYN, COG5, PACS2, GNAS, CPEB4, IFI16, ANK2, NAALADL2, FAM193A, PTGDS, PTMA, A2M, BNIP3L, ARAP1, CHCHD3, IL10RA, TMEM117, P2RY12, SEMA4D, GLUL, CYRIB, SEPTIN7, XRN2, TCF25, BRAF, ARHGAP22, IRAG2, DNAJC3, RUNX2, WDFY3, BICRAL, MARK3, TFEC, DPYSL2, PKD2, PIP5K1A, TMEM163, AHCYL2, FMN1, GRID2, PLP1, TNKS2, SHPRH, PILRA, MAP3K5, LITAF, ZNF106, KSR1, ITGAV, SRGAP2B, CACNA1D, FBXL5, LILRB1, SPPL3, RASGEF1C, DMXL2, LPAR6, MTHFD1L, CPED1, APAF1, CAST, SOCS6, KHDRBS1, SEL1L, GOLGA4, GAS6, ANXA4, VPS54, HUWE1, VTI1A, ARHGAP15, SLC25A37, SLC44A1, TBC1D1, TBC1D9, PTPRG, MED13L, EPSTI1, TTC14, CYFIP1, CCNH, STARD13, SIRPA, FOXO3, IGF2R, SCMH1, KLHL6, PCED1B, CDK6, CYB5R4, HERC3, PUM2, RAB3GAP1, ATP13A3, PABPC1, MT-CO1, IFNAR2, PUM1, RBM26, CDK8, MT-ATP6, PLXDC2, TPK1, ADNP, HM13, RUNX1, ASCC3, HECTD4, B4GALT1, COP1, SLA, DOCK11, ATP11A, PDE4B, FOXJ3, MBD5, PARP9, CEP170, UTRN, SND1, VASH1, SGK1, FGD4, KLHL2, DSCAM, ARHGAP18, CTSB, CAMKMT, CCDC91, ASAP1, NUAK1, JAZF1, P2RX7, SEPTIN2, PITPNA, TANC2, FER, MS4A6A, STX8, ABHD12, RBM47, IKZF1, ADAM10, FUS, NCOA1, RALY, MT-CYB, APOC1, ST3GAL1, ETS2, HK1, CWF19L2, CERT1, PHYKPL, CHSY3, LAT2, MBNL1, LAIR1, C6orf62, SLC43A2, RASA1, ANOS1, STAT3, RAC1, MYO1E, ADGRG1, BLNK, AP3B1, TMEM65, RNF150, STT3B, SAT1, MT-ND2, OSBPL3, ZNF710, KIF1B, ARHGAP21, AOAH, KLHL5, GAS7, APOE, CACUL1, SLC1A3, SRGAP2C, POU2F2, SLCO2B1, GOLPH3, PHACTR1, TYMP, SYNDIG1, ATG7, RASSF8, ADAM9, STAG1, PRIM2, DPYD, SIK3, ZMIZ1, MTSS1, SMG1, HNRNPH1, DTNB, ACTB, FNDC3A, PCSK5, DDX10, GNB4, SLC11A2, MT-ND3, IGSF21, RIN2, STRN3, MT-ND4, ARMH3, PELI1, NOTCH2, HIPK2, MBP, B2M, NLGN4Y, KCNIP1, AAK1, SREBF2, SLC2A3, RNF144B, XKR6, DENND4A, SEC63, SUSD6, ELMO1, NFE2L2, TBC1D8, PTPRM, ITPR1, AGAP1, TNFAIP8, PPP3CA, HSPH1, HSP90AA1, MAD1L1, HEATR5B, HSPA1B, VRK2, PTPN12, CERS6, SAMD12, FARP1, RC3H1, TTC7A, FBXW7, TRAF3, RBMS1, EPS8, NCOR1, TBL1XR1, ARMC8, SDCCAG8, ANKRD11
Column: 41593_2025_1871_MOESM5_ESM.xlsx-Microglia_macrophages_DEG-Unnamed_0

Genes (1944): CNTNAP3, FRMD4B, INTS6, IFI16, RPL26, ANKZF1, ARL6IP4, COX6A1, RHOG, THRB, PPP1CB, GRIA3, PEG3, RAI14, FRK, CCDC14, JAKMIP3, LUZP2, GOLGA8B, NPHP3, TEX9, PRTFDC1, JPT2, MICAL2, NXPE3, ARHGAP22, MOB4, FLCN, MTUS1, XKR6, ZNF676, EEF2, PJA2, ZNF544, MYO5A, VPS8, ABCD4, DAP3, TMEM144, HNRNPUL2, BAZ1A, SEPTIN7, ZNF462, DAPK2, FADS1, LRRFIP2, MYL6, POLR2F, BBS2, FERMT2, LARP7, SEMA6D, EXOSC6, KANSL1, C2CD2, NASP, ZNF586, MAP3K11, MT-ND3, RALY, KCNK10, LAYN, CTNNA1, MAL, DDI2, LIMCH1, LDAH, CNTRL, UBB, PPP1R16B, ANKRD18B, POM121, SEC23B, ARHGEF1, CNTN2, SH3D19, RPS3A, FAM131B, HDX, GATAD2B, FAM53B, APC2, NACC2, MCRIP1, PRKAR1A, LMTK1, GALNT15, MT-CO3, FANCC, RPL27A, KIF6, GLUL, RBM4, RBBP6, BCO2, NACAD, CBR1, MBOAT1, TAB2, MTERF1, DNAJC9, MTHFD1L, ZIC1, DOCK1, ACTG1, EVL, LMNA, GAS7, MRAS, PPP1R9A, RALGAPA2, KCNH8, CDC42EP1, IRF2BP2, ICOSLG, PRKCB, HMOX2, RHOA, ST18, LRRC69, EGLN3, AIDA, FHIT, TBL1X, HMGCLL1, TMOD2, CSRP1, NDRG2, CHORDC1, TCAF1, SLC12A2, SCGB2B2, ZNF675, SUPT6H, DIPK2B, AGMO, PI4K2B, HNRNPD, SPPL3, COX4I1, ATP9B, FMN2, CEP126, SKAP2, RPS23, RALGPS1, YAE1, TAOK1, SPATA13, PLXDC2, GNB1, ARMC10, FER, SAMD4B, SUCLG2, CTNNA2, PXK, TTC13, LRRC8D, ANAPC5, TASOR2, PPP4R2, ZMYM4, MAPT, MET, CDC50A, CHCHD2, CDR2L, ITGA2, TCF20, BTBD8, UVRAG, IVNS1ABP, TTC28, NDRG1, UBAP1, TCF12, PDCD6, MAP4K3, ITGA1, SCD, HAPLN2, TRAK2, MAN2A1, ARRB1, UBC, PPM1E, SYT11, TRAK1, CTNNA3, RNF212, HSP90B1, KIAA0586, RHOBTB3, HCN2, ZNF224, FAM117B, SEMA3C, ASCC2, PFDN5, APC, PARP6, DNAJC8, MAML3, DENND4A, MTCL1, POMT2, FRMD5, HMGCS1, SF3B2, MSMO1, SEPTIN10, TXNRD1, DDX24, ZNF609, KLHL3, SRD5A3, RNF180, FCHSD2, NFKBIZ, TFDP2, CUL1, AGBL1, TGOLN2, PPP1R14A, PHLDB1, RPS27A, ZDHHC9, C9orf85, PI4KA, TMEM135, SQSTM1, MYLK, VKORC1L1, MT-ND4, KANK1, CACNA1E, MARK1, CHN1, ZNF208, SORT1, KIDINS220, GPM6B, ZNF451, USP22, HERC3, HELLS, TMBIM6, ARHGAP5, DSCAML1, CNOT1, DMD, PSME4, PRKN, GNG7, OLFM3, HSP90AB1, VPS13A, ERICH1, CMIP, TRIM2, BACE2, ARHGAP32, CSTPP1, CYP2J2, GRIK4, PDK4, MPPED2, NICOL1, RBM48, UTY, SNW1, PCNX1, NECTIN1, TBC1D32, GNAQ, SELENOP, TUBB4A, QKI, WASF2, FDPS, LRP1B, JAZF1, MDGA2, NIM1K, BCAT1, RBFOX1, LDLR, RPS24, AFF3, ZBTB4, UBA6, SRP14, NBPF1, NIPA1, ZNF780B, ABCA9, GPBP1L1, MCF2L2, COX6C, MED14, SLC6A6, PDZD2, HABP4, PRTG, ZDHHC21, TKT, LURAP1L, MBNL2, RBM25, DIP2B, APLP1, WDR17, EYA4, QDPR, PLD1, TRPC1, SGTA, PURG, ECHDC1, AIF1L, AFMID, ZNF235, CDIN1, PSRC1, ITPRID2, CRB1, NCOA1, RNF115, PPP2R5E, GDAP1, SEMA4B, PIR, PAPSS1, DTNB, SIDT2, ZSCAN31, DIP2A, DGKD, NDUFAF6, MYO10, PREP, FGF1, PCLO, LPCAT2, TLK1, EVA1C, ABCA2, GTF2IRD1, EXOC2, STAU2, HID1, MTMR7, JPH1, SLC35F3, AEBP2, SORCS2, ZBTB38, HYCC1, SLCO3A1, FCHO1, TTLL9, TRIM59, WDR41, FARP2, CXADR, SNORC, STX7, NDUFB7, SH3GLB2, CPXM2, TPT1, GNA14, SEC63, PLCH2, ABCC5, ADAM12, MMP24OS, MYRIP, HTATIP2, AMPD3, INPP4A, PTPRD, COBL, GLIPR2, STEAP1B, PLXND1, RPS14, HEG1, SEC22A, FOXN2, STAT3, UTP23, EFCAB14, FAM222B, DISC1, HNRNPDL, IFT80, GREM1, MGMT, MAP1B, ANKH, CD200, PLLP, CYP7B1, CRLF3, CSPP1, JHY, GRAMD2B, RAPGEF6, LTN1, NKAIN1, CBR4, PLOD3, SOS1, GRIN2A, CHD7, AKAP9, SAMD4A, CATSPER2, RBM5, ZCCHC8, RBPJ, NAV2, PARP11, TTC3, FAXDC2, SIK3, PI16, RPL36, EDF1, RPL10, MYLIP, MAP4K5, AACS, KIRREL3, MAP3K13, STAT5B, MT2A, BNIP3, PHACTR4, INPP4B, TBC1D12, FGGY, UCK2, SRGAP1, DAZAP2, PRNP, PTPN11, ABCA5, HDGFL3, LAP3, NEDD4, ZDHHC14, TRPM1, RMND5A, ARAP2, SCARB2, CLASRP, GPT2, CCDC3, WWC2, PTP4A2, CACNA1A, SRSF5, PAQR4, SCG5, PKP4, CHST12, GTPBP1, PNISR, FAM20C, RPS6KA5, RABAC1, STK33, CPSF2, HSP90AA1, NKD1, SMAD2, KNOP1, ACTN2, USP40, GPI, PEAK1, BMP2K, RNF152, KIF21A, RIMBP2, CLCN4, MAGI3, WDR11, SLC25A36, RPS9, CIRBP, ENO4, DTNA, CEP68, DPP6, RYR2, SLC35D2, CCDC59, MATN2, ALCAM, TMEM245, RPS6, DOCK7, RESF1, PLEKHA7, GRB10, PACS1, TP53TG5, ANXA4, APBA2, CRYBG3, GABARAP, ACTB, FNIP1, HDAC9, SLC60A2, FAM169A, R3HCC1, AKAP8L, LRP6, PPIA, PCSK6, TMEM151A, ADAM10, NAALADL2, ARHGAP1, EXTL3, TTL, FKBP8, GSK3B, BORCS5, SERPINI1, PLCXD1, TANC2, DYNLL1, PUM1, NPL, GALNT10, CLU, ZNF197, SYNJ2, RPL34, TBCB, FAR1, CD63, ADORA1, LGR5, TRIM36, GTF2F2, GRIA2, NEK11, CTNND1, FAM114A1, PEBP1, GOLM2, ACSS2, GABARAPL2, TIAM1, CCNI, SPECC1L, MYO15B, ZNF782, VPS13C, UBL3, SLC38A2, SLC25A29, CRYAB, PALM, SSBP3, LRRTM3, ATP5F1E, RPS2, ZNF488, GAS2, OSTF1, AMOTL2, SMG7, NT5DC1, DDX5, RPS20, FBXW11, RANGAP1, ATP1B1, ST8SIA5, RPL28, SPATS2L, UBA52, CTDSPL, RUNX1T1, INSYN2B, EPB41L5, CTBS, ARGLU1, RASGEF1B, ADAM15, MTURN, PPP2R2C, RASGEF1C, ELOB, CBLB, SIPA1L1, C21orf91, MT-ND4L, FPGT, ASCC3, CEP85, DYNLRB1, HIBCH, SGPL1, IGF1R, ARHGAP26, NUCKS1, NAV1, ACADSB, ADK, OXR1, RGS11, SKIL, PCMTD2, DCAF8, CNBP, NBPF12, ZC3H6, CILK1, EI24, NKX6-2, MRPS28, SCLY, SORL1, RANBP17, RSF1, LRRTM4, ZNF565, KIAA1755, PLPP3, SH3KBP1, RPL6, YPEL2, WWP1, RPL19, TMSB4X, RPL18A, PRKCQ, GCSH, ELOVL2, DNHD1, FAM168A, NFASC, RSRP1, FMO5, ZNF717, SIK2, CNTN3, TENT2, PDS5B, GOLGA7, LRRC7, ANKS1B, EIF3J, IQCK, CTTNBP2, FBXO25, PCNX2, GRID1, DYNC2H1, KCTD16, ARPP21, CA2, SYTL2, MTERF4, CACNA1D, RFFL, POU3F3, MT-ND1, MYRF, PREX1, SEMA5A, GSN, SOCS6, ITM2B, PDE10A, EPS8, UBR1, CCSER2, PTPN12, SRGAP2, RAD51B, DZIP3, CCDC122, PDE9A, PLS3, DOCK4, LRP4, CAPN3, HEPACAM, ARFGAP2, MAGEC3, SNX2, SERINC3, LARGE1, SGCD, ARHGEF11, HNRNPL, CRTC3, RIMS1, ARL8A, GFAP, PDE4DIP, TMEM232, TXNDC15, MTSS1, COQ4, ATP6V0D1, SYNDIG1, NEK1, GATB, RSRC1, TMEM181, CMSS1, SLC24A2, RPL41, UBE2H, DUSP16, PFN1, AKAP13, RNPC3, ERRFI1, USP54, SBF2, OLIG2, PMP22, P2RX7, SECISBP2L, PCGF5, PIK3R1, TAF1D, MOG, NINJ2, FAU, HELB, DHRS7B, GAB2, ZDHHC20, CAST, CD22, FKBP5, ADARB2, TRMT11, LRSAM1, ZXDC, DYNC1H1, MTCH1, FRY, BEST1, MBOAT2, ZNF678, SPRED2, PRRC2C, ASTN2, ZNF280D, GRM3, RASAL2, RSRC2, GLTP, LRRC1, MAPK10, SQLE, DUSP10, WRN, COL9A2, NEDD4L, SCCPDH, EMC10, RPS11, ADAMTS18, SERF2, DAAM1, CEP63, PHIP, TRNAU1AP, CSTF3, ANKRD40, PACC1, YWHAB, ADAMTS12, NEGR1, PSPC1, FADS2, FKBP3, PTPN4, DLC1, PCDH10, ASAP1, TMEM33, CEP128, LARP1B, ZNF75D, SEC14L1, ELOVL6, TMEM178A, IVD, RBM14, PDE8A, CACNA1B, LAMP2, DNAH14, DPYD, CFAP54, DENND1A, ARHGEF18, TUBB2B, SFXN5, TNFRSF21, CREM, LUC7L2, PNN, ZCCHC2, PARD3B, CDH23, PCBP4, ACAP2, CEP70, CALN1, ARHGDIA, ARL8B, MYCBP2, TFEB, TOX3, NCKAP5, ASPA, CAMKMT, REPS2, SLC25A12, AGPAT4, CCDC82, PUM3, DPH6, MEF2A, NALCN, PREX2, TLE4, DEPDC1B, ZNF248, GALNT7, STRN, CUEDC1, PAG1, CANX, EFS, STPG2, WDPCP, MFGE8, MT-ATP6, TUBA1B, TSGA10, ANAPC16, MTA1, AGAP1, CCSER1, PSAP, MAST4, NDUFA13, WSB1, SNX13, TRPS1, CNTNAP4, SUPT3H, ENSA, GPIHBP1, RC3H2, ST3GAL5, RNF213, SESN3, ATF2, AGTPBP1, ARPC2, RNF11, SERINC5, PAFAH1B2, ARL17A, HEATR5A, PRPSAP1, GOLM1, LHFPL6, SLC5A11, YWHAE, GPX4, CD9, MCAM, CADM2, MIDN, ME1, RASSF8, YLPM1, RHBDL2, TTLL5, OPALIN, N4BP2L2, CLDN11, CALM1, ACACA, PLEKHH1, COG6, SRSF3, SH3YL1, YWHAZ, MBNL1, GDI1, IL1RAPL1, NSD2, ATP6V0C, EEFSEC, MIPOL1, MPP2, STAT2, SBDS, SAMD12, KCTD3, ZNF532, ABLIM3, H3-3B, IDH1, ATG4C, FAM13A, CAPS2, SASH1, B4GALT5, ABCA6, SET, GET1, PTN, MT-ATP8, SGK1, PLIN3, ADD3, SIPA1L3, MEGF10, FBXL7, FSCN1, TMEM184B, KCTD8, RTL8C, GFOD1, RFX7, THUMPD2, DMXL1, CES4A, TSC22D2, RHOU, ERMN, EFHD1, PTK2, RASGRP3, UBN2, TJP1, MCPH1, CACNA1C, FBXL2, SLC48A1, SEMA6A, ACTN4, VPS41, RASSF4, FOXO3, GSTA4, HDAC11, P3H2, EEF1A1, EIF1, NBEA, SLC27A1, WDFY2, HSPA5, TENM3, GLCCI1, NRBP2, EDIL3, ACTR1A, PTGDS, MVB12B, BANP, CD99L2, TMEM123, FMN1, SLC4A5, COL18A1, AKIRIN1, VMP1, DIAPH2, ERC2, HIP1, SRGAP3, NCOA7, RB1, PRPF38B, SLCO1A2, MLEC, CMC2, WSB2, INPP5F, RNASEH2B, COG5, CNTLN, CHRM5, NKAIN2, CYRIB, SPATA6, BOK, HECTD4, MT3, NSUN2, MAN1C1, PHYHIPL, CHD2, AOPEP, RBMS1, FN3K, TMEM59, TDRD7, GREB1L, TANK, TMCC3, TSC22D1, PDE4D, XRN1, ENOSF1, CCDC90B, COX19, RAP1GDS1, SUN2, CDKL1, FAM177A1, RECK, CXXC5, PCBP1, PITPNB, CD46, HMGN3, GAPDH, AK5, MMS22L, RHOB, RPL24, RHOBTB1, NDUFS2, PLP1, RAB11FIP2, C14orf132, FIGN, NOVA1, DDX18, RNF8, FNIP2, PTPRE, CERCAM, CFL2, ZSWIM5, TSEN15, RETREG3, DNM1L, PPFIA2, METTL15, DYNC1I2, SOD2, COLGALT2, PRKX, STMN4, PER3, LYRM2, ATM, KIAA1328, ROR1, TBL1XR1, CDKL2, RPS25, ANKRD44, STOX2, STRBP, TMEM259, HSPA1A, ZMIZ1, ROBO1, LSS, NRXN3, ARFGEF1, RPL18, SFMBT2, CAMK2D, SLC16A7, SHTN1, INPP5A, RAB3IP, NLK, PSEN1, MFSD11, KCTD1, SLIT2, TMEM98, SEPTIN4, ZNF439, DNAJC6, PFKFB3, ARMC8, CLIP2, PRR5L, CNN3, PDS5A, VWA8, SEMA4D, SYT9, ITGB3BP, ITSN1, TIMP2, NDUFS5, AHI1, MAP4, KAZN, CTNND2, TTYH2, CDH19, PROX1, TCAIM, OPHN1, ODF2L, DAAM2, METTL16, RC3H1, RPL15, CDK19, KLF13, RAB11B, AP1S2, SNX19, POLR3G, TMPRSS5, PTPRJ, CD164, BACE1, RPS28, GPRC5B, CCDC30, CATSPERT, RPS16, LCOR, DCUN1D4, SAFB, SRRM2, SPRED1, MGLL, NFIA, SCOC, IP6K1, MAST2, TMEM235, TF, PALM2AKAP2, PIWIL4, CARNS1, ZNF680, HSPA1B, MTCH2, ITPR2, HLCS, TWF1, NHLRC2, NRG3, SGCE, SLC22A23, JAM3, SLC39A11, VOPP1, ROCK2, ATP2A2, ELAPOR2, ZNF765, SLC38A1, KALRN, FBXL17, NPTX2, GCNT1, RAP1A, TPM4, MSRA, ATP5ME, RAD18, SPSB1, CYB5R4, FGFR1OP2, SLC6A1, DBNDD2, TRIM9, HDAC8, PCBD2, HNRNPK, DENND5A, LIPE, CD82, CREBZF, MFAP3L, SELENOW, AGPS, SREBF2, SETD7, ETV5, SKI, ESD, MED13L, S100PBP, CDC42, TMEM178B, SGK3, PPP2R2A, CCDC93, PHF20L1, MAP6D1, GSTP1, ZEB2, DIXDC1, USP53, DHX30, PLPP4, SVEP1, RPS15, CALM2, GPHN, RPL21, ZC2HC1A, ANKRD18A, AGFG1, FBXL4, MKRN3, FDFT1, CDYL, ETV6, AMD1, ENO1, PRKCE, UNC5B, RBL2, NFIB, PHC2, GRIK2, SATB2, TFCP2, ELMO1, CAVIN1, GPR37, PRELID3A, ARL6IP5, SH3BGRL, AFG1L, POLD3, DMTF1, RPL35, RPL7A, FAF1, SKP1, PRKCSH, HHIP, TULP4, EMSY, RYBP, ADAMTS19, NSD1, ARHGAP39, RPLP2, TECPR2, SCARB1, ANKRD13A, INTS10, TBCD, C1GALT1, STARD13, RNH1, SPEN, PRH1, WASHC5, CSMD2, BMPR2, PSIP1, TIAM2, SSNA1, ARPP19, CTNNB1, CCDC146, RAB40C, SOBP, MAGI2, CDK6, TSC22D3, ZNF800, TMT1A, ATP9A, CABCOCO1, ARL6IP1, ZHX3, ANO4, SAFB2, NBEAL1, TECR, FBXO22, NSUN6, NINL, LHPP, MBP, MCF2L, LPGAT1, HLA-A, JUND, TMEFF2, ADGRB3, NLN, SMIM14, OSBPL9, CYFIP2, INTU, PRUNE2, TMEM163, TTYH1, CHKA, DCP1B, RPS6KA2, BMP7, PPP2R1A, HTRA1, ARSI, ZNF692, AJAP1, TNIK, MAGI1, UBE2L3, MAP2K6, IFIT3, ABCC1, JADE3, NSMCE2, PLCG2, PLEKHA6, KIF1B, IFNGR1, EPM2AIP1, SEMA3A, NFIC, SMAP2, ZMAT1, SH3BP4, ATP11A, PPP6R2, SKIC3, PSAT1, YWHAQ, TRIM26, ABHD12, KLF12, REEP5, RO60, WWP2, SLC20A2, LARP6, RPL35A, CPD, ERC1, PREPL, MT-CO1, ADD1, PHLDA3, HDAC4, ITFG2, ANKRD26, L3MBTL4, TATDN3, ACSL4, METTL6, CSGALNACT2, CDKAL1, HS3ST5, DOHH, ARHGEF3, NRIP1, RASGRF1, SLC25A27, ERBIN, BTF3L4, RCN2, ARMC1, COL16A1, SON, EXOC6, B2M, MGST3, LBR, APP, MAPK1, EXOC6B, RPL9, PBX1, CREB5, TSPAN3, NME9, GRID2, JAKMIP2, DCBLD2, FAM107B, RNF125, TCF25, PTPA, GAREM1, ZNF358, CWC27, APBA1, RPAP2, TMC7, SRGAP2C, ZNF506, ABHD2, PADI2, SEPTIN8, FAM171B, CTSD, NTRK2, AFDN, GJB1, TMEM132C, RPS3, HMGN2, SOX8, PPP2R2B, RPS13, SGIP1, TDRD3, ARMH4, SELENOT, ZCCHC24, PPM1H, ITPKB, LRP2, PTBP2, CASP2, RORA, USP11, GPSM2, FNBP1, STMP1, SLC6A15, TBC1D5, CPM, DNER, LDLRAD4, MAPK8IP1, SCD5, RACK1, KLHL7, ACSL1, INPP5B, ATG13, AKT3, MYO9A, ABCG1, EPB41L2, MT-ND5, GNAS, PIAS4, MAU2, PRELID2, NTM, YWHAG, EPN2, UGGT2, TMED7, KANK4, ZDHHC11, PIGM, RPLP1, H2AC6, SLC6A9, RPL4, LUC7L3, RNASEK, RAB8B, AIG1, SESN1, MAT2A, RCBTB1, PRDX1, KIF13A, SLC71A2, TMTC2, DYNLL2, TTBK2, NECTIN3, SNAP91, JMJD1C, INSIG1, CD55, MMAB, APBB2, GUK1, RGL1, BTD, SMYD3, APOLD1, GSTO1, MT-ND2, CLK1, NPIPB5, RAC1, PDE1A, SLC35E3, TNRC6A, RBM11, TNKS, ENAH, SDK1, ITPK1, NAA16, UBE2I, KIZ, ZNF518A, CCDC148, ANKRD36C, DTX4, RGS7, ATP2B1, ATG4B, SMG6, MRPS22, RPL29, LRRC37A3, CCDC102B, SETD5, SEM1, NRXN1, DNAH17, SNX24, TMEM125, FBXO32, SH3GLB1, GNAO1, SETD3, PRIMA1, HYDIN, TANC1, PKIA, IRAK1BP1, CNNM2, PDCD6IP, PTPRA, PDE4B, MT-CO2, UMAD1, TSG101, ADAP1, MSI2, ACSL3, SEC14L5, RPL23A, KCNJ10, SCAPER, PKD2, LAMP1, ESRRG, SPOCK1, TACC1, LPAR1, DOCK5, PPM1L, PHF3, TPPP, USP47, SPART, KIF13B, APOD, RABGEF1, SIRAL2, AMER2, STK38, HSD17B7, ZNF521, CNDP1, ANK2, ARPC5, LIMK2, ATP6V0B, GAMT, AMBRA1, SRRM1, RASAL1, HNRNPC, SPAG9, KANSL1L, MAP1LC3A, ATF7IP, SYT14, PLEKHA5, SVIP, MYO6, RPL8, EIF4G2, DOCK3, CDH2, CCDC186, CAMK2N1, CDK14, FLNB, CLTCL1, TBCK, MIDEAS, ZC3H13, MPDZ, FOXN3, KATNAL2, LRRC63, RGS3, MAPRE2, ZFAND6, MAPKBP1, CDH12, CEP290, LRMDA, ZFYVE16, TOMM20, TNNI3K, RBM17, CCDC91, H3-3A, WWOX, SYNM, SUFU, LZIC, KCNK12, MTCL2, TMEM63A, TLN2, CALD1, DCTN1, TMEFF1, ZNF24, PPP3CA, PSMG4, EIF1AX, NUBPL, ZNF608, RIC3, ACYP2, ABHD17A, USP9Y, BMPR1A, WDSUB1, NCAM2, PIEZO2, ZNF37A, EPHA3, DPYSL2, FEZ1, PLEKHG1, MPPE1, PRMT2, DIPK1A, PLA2G4C, RAB7A, PTMA, RPL13A, ZFAND5, CREB1, ARIH2, SANBR, PEA15, FAM3A, NDUFAF2, SLC7A14, CLCN2, CDH20, KIF5C, EPHB2, ZNF146, BCAS1, FBXO11, HIPK2, HECW2, SHOC2, TMC6, RTN1, ELOVL7, ACSBG1, HERC4, CSNK1A1, VWA1, FAM13B, ZNF621, ACVR1, ARL5A, SFSWAP, BAZ2B, DIPK2A, TMEM65, ZNF652, FNTB, FAM135B, SIRT2, COX5B, PARD3, FBRSL1, CNTNAP2, PWWP3A, DYNC1I1, ANK3, DEPTOR, CDH8, STK10, XRRA1, GRIP1, WBP2NL, NRDE2, SMURF2, CROCC, SETBP1, ABCA8, RAB5B, TAFA5, UNC5C, MAST3, NIPAL3, TLL2, IBTK, ABHD5, OSBPL1A, SYNE1, PNPLA8, ARHGAP21, MKLN1, CNP, HPRT1, CCDC171, LPP, CATSPERE, SSBP2, STXBP5, DENND2A, PTPN2, RAB30, ZNF345, ELOVL5, CLEC16A, SACS, TBC1D2, ST3GAL6, DNAH9, RPS8, CD81, SLC1A3, ANO10, IPO13, PKM, LRRC4C, MAPK6, HMBOX1, KIF2A, BBS9, SMAD9, ZHX2, IDI1, MAPK8IP3, NKX2-2, RPL22, PLEKHA1, CLIP4, CRIM1, DARS1, ZFYVE28, CKB, CCDC92, SOD1, RETREG1, PFDN2, ANXA5, SEC62, ENOPH1, APIP, ST6GALNAC3, MANBA, CSRNP3, MMD2, USH1C, TUT7, FAIM2, TPD52, GANC, PIGC, ACYP1, ALDH3A2, FRS2, R3HDM2, SLC9A9, TMEM14B, AGPAT5, BRWD1, PHLPP1, FYCO1, CKMT2, PPHLN1, ACAT2, ECE1, AKAP7, NFATC3, ASTN1, SFPQ, SLC10A7, MBD5, SYP, AGO2, CCNY, RASGRF2, PABPN1, MIB1, RHBDD1, MEGF9, ELF1, ABL1, KIAA0930, LITAF, EDA, EHBP1, ATXN3, ASXL2, CDC42SE2, RASSF2, CASD1, GPR137C, RNASE1, PTPRM, MAP2K4, HIVEP2, PAK1, TMEM117, RPL5, MRFAP1, MACROD2, MARCKSL1, FAAH2, ATP10B, LRCH2, RPL30, OXNAD1, RERE, EPB41L4A, NSF, CYBRD1, KHDRBS3, ALKBH5, GOLGA8A, LZTS2, SLC36A4, GLIPR1L2, BARD1, PPDPF, MVK, TXNIP, DNAJB2, CCP110, SLC25A13, CAMSAP1, ARL15, CHADL, EEF1G, MIF, HMGXB4, PICALM, FSTL5, VAMP2, TTLL7, PLXNB1, CERT1, SLC66A2, EML1, MYO18A, FRMD4A, BEX4, PLPP2, MTPN, HIPK1, MORF4L1, MT-CYB, AAMDC, RPL13, ANKIB1, KDM6A, ASXL3, DDR1, BRSK1, ABTB2, SEPTIN2, DHCR24, RILPL1, NLGN3, SPP1, LRCH3, SVIL, CLVS1, PMP2, KHDRBS2, NENF, MYO9B, RFTN2, COLQ, ARL2, LGR4, RPL3, NLGN1, RPS19, OLIG1, KLF9, LRRC37B, EID1, RPL32, IGF2R, CORO1C, NECAB1, RPL14, PHF14, CLIC4, ZNF536, SHPRH, SWT1, GIPC1, AUTS2, RELL1, METRN, ENPP6, SGSM1, PDE11A, TENM4, ANKRD28, TTC17, ACTR2, GNPTAB, LRCH1, MAP2, DST, BSG, ZNF286A, GPR135
Column: 41593_2025_1871_MOESM5_ESM.xlsx-Oligodendrocytes_DEG-Unnamed_0

Paper: PMC11893456
